Paper: PMC9244995
Source: Rummagene, which extracts columns of genes from supplementary tables. Genes are given as human symbols even where the study used another organism, and not in the table's order.

Column: main.nxml--Gene_locus
Caption: as gained or lost in WTs14, 15, 16 were evaluated and are provided in **Table 2**  Segmental copy number changesDIS3L2FBXW7HACE1LIN28BGLI3CDKN2A/CDKN2BCHEK2
Genes (18): MYCN CTNNB1 TERT COBLL1 MLLT1 CHD4 WT1 DIS3 TCF12 RBL1 MAPKBP1 DROSHA AMER1 MAX DGCR8 SIX1 MGA HCFC1

Column: main.nxml--Unnamed_8
Caption: as gained or lost in WTs14, 15, 16 were evaluated and are provided in **Table 2**  Segmental copy number changesDIS3L2FBXW7HACE1LIN28BGLI3CDKN2A/CDKN2BCHEK2
Genes (6): CHEK2 FBXW7 GLI3 DIS3L2 HACE1 LIN28B

Column: mmc2.xlsx-Sheet1-Unnamed_11
Caption: the filtering criteria (STAR Methods). The details of all 301 variants are provided in **Table S1**  Table S1. Small variants identified in the discovery set, related to Table 1Specimens with TTR or TTM in the Sample Name were taken at the time of relapse, whereas those with TTP in the Sample Name were taken at the time of initial diagnosis, prior to therapy
Genes (403): RERE TMEM260 ETV5 PAPPA2 ESPNL MUC16 SIX1 CHD7 RBIS IRF5 SAA2 MKX ACAA1 SETD1A SAFB GOLGA8K ECE1 CHAT CNBD1 DEK KANSL1 BRME1 XIRP1 IFT172 DOP1B LIPE TNMD KIF5A ATP6AP2 OBSCN COMMD5 H3-3A KIAA0825 CHD4 MSH3 RGS2 PLEKHM1 TJP2 HOXA13 BACH2 OR10X1 DSC1 GLI3 CCT3 HS3ST3A1 UBA1 TMEM81 MAPKBP1 BMI1 SIM2 MFAP4 KIF1C SYNE2 PLEKHH1 DOT1L SLC38A1 FLNC RTTN NOTCH3 NECTIN2 HLA-DQA2 RUBCN HCN2 ATXN7 TRRAP LRRN3 ZNF511 CYP1A2 NSMAF PSME4 PLEKHG5 FLT1 TCF12 SLC60A2 CNN2 DOCK7 DSP PAX2 BCR CSGALNACT2 AJM1 EPHA5 GBF1 GPANK1 GRIN2B ARHGAP18 ERCC6L TOP3B IRF2BP2 DYNC2H1 KIF26B ZNF543 ABTB2 DOCK4 FRMD4B SERPINF2 CPD UNC13D HCFC1 SCN4A NCEH1 ZC3H13 SPAG1 SPEF2 MEP1A DGCR8 RPRM RYR1 MCM5 PRAMEF27 CAPS2 PAK6 ARID1A TYRO3 TP53TG3D PLEKHM2 KDM7A XYLT2 SPECC1L MAX AP4E1 MERTK CCDC102A NSD2 TENM2 CDC42BPA OR6B3 ERV3-1 ITGAM TPM3 OR56B2 LRRC4C CHRNA1 MYCN UPF1 VPS54 SLC25A23 OR10G6 SYN1 CNDP1 NIPBL MYO15A RIC8A WHR1 CHD3 AHDC1 ATG12 SERPINI1 KIF20A MARCKS ZNF316 DLGAP1 ACTN4 GRIN3B TNRC18 ANXA4 TTC22 UBR3 RPRD2 CLDN1 IQCE PTPRS TTLL3 CTTNBP2 RBL1 DNAH7 SOX12 RHBDF2 H2AC21 CNGA1 IQGAP1 GANAB SLC4A1AP U2AF1 LIX1L RBM39 LTBP4 ST14 ALDH5A1 TRMT2A PPM1D C4orf36 PEBP1 INTS3 NOTCH2 GSKIP LRP1B TNS3 JAG2 RABGEF1 GFRA1 NGEF MUC1 DHCR7 SERINC3 FASN TRPC1 MIB1 SLITRK5 DIS3 BAHCC1 DEF6 USHBP1 PKHD1 ACTB SF3B1 RIMS1 NTF3 SULT1C3 MARCHF7 ZNF804A PYGM WT1 ADAM11 FBN1 DROSHA SLFN11 PRSS36 MAP3K4 RIMKLB SOX5 ASCC3 ATP6AP1 KCNH3 MAMSTR SH3GLB2 FBXO31 PIK3R2 RASSF8 ZNF32 PROX1 FBF1 SH3KBP1 ANPEP ARHGEF18 EGR2 CDH24 ITPR1 RANBP3 NAV3 ZNF23 IL27RA TERT KMT2C PTP4A3 CAPRIN1 ATP2A3 ACSM4 IGFN1 PKN1 MRPS34 COBLL1 ST6GALNAC6 PTK2B EYA1 ITGA1 RASSF10 SULT4A1 KDM5C ELF1 MMP19 OR52J3 RAB5C DAAM2 DEPDC5 UNC5D OR5A1 LRRTM4 DEDD SLC13A3 RC3H1 SLC6A16 CDC42BPG KAT6B EMILIN1 FSAF1 H6PD BCOR UGDH COLGALT2 ABCA2 BMP6 SMC3 OSBP ADAM12 ABHD5 VCX NF2 MEIOC ROBO1 VARS2 PI4KA ATP6V1B2 ZNF17 TMEM161B TRA2A TMBIM6 SHANK1 RPGRIP1L PCDHGA6 FIGNL1 LRRC43 RP1L1 ERAL1 ABCC10 EDEM2 MN1 TAAR8 OVOL3 FNDC3B GNAS AMER1 PAG1 MUC4 NHSL2 CTDP1 BCORL1 DICER1 GSTT4 FERMT2 SF1 TPTE2 PRIM1 EEF2 SERPINB3 LRTM2 CST3 SHC4 KLHL1 REEP5 SSH1 GET3 IMMP2L SLC35H1 FAM135B KDM6A TBCD AR IGF1R BLTP3A LGI4 CACNA1H TRAPPC2L ZFYVE19 NUDT6 TFAP2B KCNIP2 PAX4 NXF3 ERICH1 CASP9 USP54 MLLT1 SLC25A25 KMO MYO5A CAMTA1 FNDC9 NONO DRD5 RRBP1 FSIP2 PIEZO1 TRIML1 TMEM232 ANTXR2 CTNNB1 PKD1 SAMD14 ATP6V0A2 FER DLG1 KDM5B GRIN3A RUSF1 OARD1 GABRA5 GSS SEL1L3 DCAF4L2 MRPL27 EP300 AKR1B15 CDK13 TSLIG3B VPS28 HLA-DRB5 SLC44A2 CDK15 EZH2 WDR86 ZNF280D NFYA MGA BIRC3 COL12A1 TSPYL1 PDE1C GATA4 SLC26A3 INPPL1 MYH4 G3BP1

Column: mmc5.xlsx-Validation_SNVs-Unnamed_12
Caption: validation set using targeted sequencing; the location of all targets analyzed are provided in **Table S4**  Table S4. Validation sequencing, related to Table 1The small variants and structural variants meeting the criteria (see STAR Methods) are provided. The location of all primer targets analyzed are provided
Genes (10): RBL1 WT1 HCFC1 COBLL1 MGA MYCN CTNNB1 MLLT1 CHD4 SIX1

Column: mmc3.xlsx-Germline_and_Structural-Unnamed_9
Caption: Recurrent structural variants were also identified and are provided in Tables 1 and **S2**  Table S2. Structural and germline variants identified in the discovery set, related to Table 1Specimens with TTR or TTM in the Sample Name were taken at the time of relapse, whereas those with TTP in the Sample Name were taken at the time of initial diagnosis, prior to therapy. Specimens submitted for germline analysis with NB or NT in the sample name were derived from normal blood and normal tissue (kidney), respectively
Genes (14): ZC4H2 CHD4 NAT10 CHEK2 ASB12 BLM RBL1 WT1 DIS3 REST MTMR8 TRIM28 DICER1 AMER1

Column: mmc3.xlsx-Germline_and_Structural-Unnamed_10
Genes (10): RBL1 DIS3 BLM TRIM28 YES1 DICER1 CHEK2 REST CHD4 WT1

Column: mmc3.xlsx-Germline_and_Structural-Unnamed_39
Genes (6): ASB12 AMER1 NAT10 WT1 MTMR8 ZC4H2
